Paper: PMC7358709
Source: Rummagene, which extracts columns of genes from supplementary tables. Genes are given as human symbols even where the study used another organism, and not in the table's order.

Column: mmc5.xlsx-Table_S5-Supplemental_Table_S5_Genes_list_showing_higher_PCC_0_5_to_SFPQ_in_entire_proteome_data_set_Related_to_Figure_6
Caption: of 492 proteins were positively correlated with SFPQ protein levels (Pearson correlation coefficient ≥0.5, **Table S5**)  Table S5. Genes List Showing Higher PCC (≥0.5) to SFPQ in Entire Proteome DataSet, Related to Figure 6Full list of proteins which PCC is ≥0.5 to SFPQ and their classification according to SFPQ's target specificities identified in mouse genes are shown
Genes (493): ABLIM1, ACIN1, ACTL6B, ADAR, ADARB1, ADO, AGO1, AGO2, AHCYL1, ALDOC, ALS2, AP1S2, APEX1, API5, APMAP, APPL2, AQR, ARF5, ARGLU1, ARHGAP26, ARHGAP5, ARHGEF10L, ARVCF, ASPH, ATP2A3, ATRX, BACC1, BANF1, BAZ1B, BCAS2, BCCIP, BCLAF1, BLTP3A, BRIX1, BUB3, CAMKK2, CASP3, CBX1, CBX3, CBX5, CCAR1, CCAR2, CD2BP2, CDC42EP4, CDC5L, CDC73, CDH15, CDIPT, CDKN1B, CENPV, CEP76, CHAMP1, CHD2, CHD4, CHERP, CHN2, CIRBP, CMAS, CNOT1, COPG2, CORO1B, COTL1, CPSF1, CPSF6, CPSF7, CRADD, CREB1, CRK, CRKL, CSTF1, CSTF2, CSTF3, CTBP2, CTCF, CTNNBL1, CUL4B, DAGLA, DCPS, DDB1, DDX1, DDX17, DDX23, DDX39A, DDX39B, DDX42, DDX46, DDX5, DDX6, DEK, DHX15, DHX36, DHX9, DIP2B, DISP2, DMAP1, DNAJC8, DPF3, DR1, DRAP1, ECI1, EDC4, EFTUD2, EHD1, EIF1AX, EIF4A3, ELAC2, ELAVL1, ELAVL2, ELAVL3, ELOF1, EMG1, EPM2AIP1, ERC1, ERGIC1, ERH, FAH, FAM169A, FEN1, FKBP4, FLYWCH2, FNBP1, FTO, FUBP1, GCHFR, GGH, GIT2, GLYR1, GMPS, GNA11, GNAQ, GTF2A1, GTF2I, GYG1, H1-0, H1-10, H1-2, H1-3, H2AC4, H2AZ2, H2BC15, H3-3B, H3C2, H4C15, HCFC1, HDAC2, HDGF, HEBP2, HMGA1, HMGB2, HNRNPA0, HNRNPA2B1, HNRNPAB, HNRNPC, HNRNPD, HNRNPDL, HNRNPF, HNRNPH1, HNRNPH2, HNRNPH3, HNRNPK, HNRNPL, HNRNPLL, HNRNPM, HNRNPR, HNRNPU, HNRNPUL1, HNRNPUL2, HOMER3, HP1BP3, HPCAL1, HTATSF1, IBA57, ID1, IGLON5, ILF2, ILF3, ILKAP, ITPR1, KDM1A, KHDRBS1, KHSRP, KIF5B, LEMD2, LGALS3, LMAN1, LMAN2L, LMNB1, LMNB2, LRRC41, LRRC47, LSM14B, LSM2, LSM3, LSM4, LSM5, LSM7, LSM8, LTA4H, LUC7L, LUC7L2, LUC7L3, MACROH2A1, MACROH2A2, MAD1L1, MAGED2, MAGOHB, MAPK9, MATR3, MBD1, MCAM, MCFD2, MECP2, MGARP, MICAL3, MPP2, MPP3, MRGPRF, MRTO4, MSI2, MTA1, MTFR2, MTHFD1L, MTSS1, MTSS2, MYBBP1A, MYEF2, MYG1, NAA10, NAB2, NAPA, NASP, NCBP1, NCK1, NCOA5, NELFA, NFIB, NHEJ1, NHLRC2, NIBAN2, NONO, NOP56, NOP58, NOVA1, NOVA2, NPM1, NUBP2, NUCKS1, NUCLEOLIN, NUDT16L1, NUDT21, NUMA1, NUP133, NUP155, NUP205, NUP37, NUP43, NUP62, NUP85, NUP98, NXF1, P4HB, PABPC1, PACSIN2, PAFAH1B2, PAFAH1B3, PAPSS1, PARP1, PCBP2, PCBP3, PCIF1, PCNA, PCNP, PDIA3, PDS5A, PDS5B, PEX11G, PGM2, PHIP, PLCB3, PLCL2, PLCXD3, PLXNB2, PNN, PNP, POLB, POLDIP3, POLR2B, POLR2G, PPA1, PPM1G, PPM1H, PPP2R5B, PREX1, PRKCSH, PRKDC, PRPF19, PRPF3, PRPF31, PRPF4, PRPF40A, PRPF6, PRPF8, PSIP1, PSMD5, PSPC1, PTBP2, PTK7, PUF60, PURB, RAD21, RALY, RANBP3, RBBP4, RBM12, RBM12B, RBM14, RBM15, RBM17, RBM26, RBM39, RBM4, RBM8A, RBMX, RCC1, RCC2, RCN1, RECQL, RELA, RGPD3, RHOT2, RING1, RMC1, RNF20, RNPS1, RO60, RPA1, RPL14, RPL3, RPL4, RPRD1A, RPRD1B, RPS10, RPS12, RPS17, RPS3, RPS6KA1, RPS6KA5, RPS8, RTCB, SAE1, SAFB, SAFB2, SAMD14, SAMHD1, SAP18, SARNP, SART1, SART3, SCAF4, SCLY, SCRIB, SEC24D, SEC62, SEPHS1, SET, SETD3, SF3A1, SF3A3, SF3B1, SF3B2, SF3B3, SF3B4, SF3B5, SFPQ, SHF, SLC12A6, SLTM, SMAD4, SMARCA2, SMARCA5, SMARCAD1, SMARCB1, SMARCC2, SMARCE1, SMC1A, SMC3, SMCHD1, SMU1, SNRNP200, SNRNP40, SNRNP70, SNRPA1, SNRPB, SNRPD2, SNRPD3, SNRPF, SNW1, SPIN1, SREK1, SRGAP2, SRP14, SRP72, SRRT, SRSF1, SRSF10, SRSF11, SRSF2, SRSF3, SRSF4, SRSF6, SRSF7, SRSF9, SSB, SSRP1, STAG1, STAG2, STRBP, SUGP2, SUPT16H, SUPT5H, SUPT6H, SYBU, SYMPK, SYNCRIP, SYNE1, TAF6, TALDO1, TARDBP, TBL1XR1, TCEA1, TCERG1, TDRKH, TERF2, TERF2IP, TFAM, THOC2, THOC3, THRAP3, THUMPD1, THYN1, TIAM1, TMPO, TOP1, TOP2B, TP53BP1, TPR, TPRKB, TRA2A, TRA2B, TRIM28, TRIM33, TRMT5, TSLIG3B, U2AF2, U2SURP, UBA2, UBA3, UBASH3B, UBE2G1, UBE2I, UBR2, UBTF, UBXN7, UHRF2, UPF2, USP22, USP39, USP47, VAT1L, VEZF1, VPS37A, WBP11, WDR33, WDR5, WDR82, WRNIP1, WTAP, XKR7, XPO5, XRCC5, XRCC6, XRN2, YBX1, YLPM1, YY1, ZBTB18, ZC3H18, ZC3HC1, ZFR, ZNF207, ZNF22, ZNF512, ZYX
